Gene lists read by software from the paper's tables and supplementary files (Rummagene). Names were converted to human gene symbols, whatever the organism studied; row order is not kept.

Genes (7): MBL2, IGF1, ABCC4, MMP1, XRCC5, BRCA2, PMS2
Column: v1.xml-Table_2-a_Codominant_mode_of_inheritance

Genes (12): CD4, XRCC5, PMS2, IGF1, MMP1, MATR3, MBL2, CFH, BRCA2, ABCC4, SLC23A1, DNAJC18
Column: v1.xml-Table_3-Unnamed_0

Paper: PMC3220186
